Paper: PMC12333113
Gene lists read by software from the paper's tables and supplementary files (Rummagene). Names were converted to human gene symbols, whatever the organism studied; row order is not kept.

Column: 40001_2025_Article_2910.nxml-Table_3-Hormone
Genes (5): PLOD1, BRD2, AMH, TES, PRL
